Paper: PMC13534051
Gene lists read by software from the paper's tables and supplementary files (Rummagene). Names were converted to human gene symbols, whatever the organism studied; row order is not kept.

Column: DataSheet1.docx-2-Target_gene
Genes (8): TRPM8 TACR1 GFAP TFF2 SCN10A SCN9A GAPDH TRPV1
